Paper: PMC5859079
Source: Rummagene, which extracts columns of genes from supplementary tables. Genes are given as human symbols even where the study used another organism, and not in the table's order.

Column: fimmu-09-00447.nxml--Gene
Caption: transcription was performed as follows: 5 min at 25°C, 60 min at 42°C, and **1**  Sequence of primers used in RT-qPCRIL1-αIL1-βIL-6TNFαCCL2CCL3CCL4CXCL8ACTβB2MGUSβ
Genes (6): B2M CCL2 CCL3 CCL4 CXCL8 IL6
